Paper: PMC12695800
Source: Rummagene, which extracts columns of genes from supplementary tables. Genes are given as human symbols even where the study used another organism, and not in the table's order.

Column: fimmu-16-1696830.nxml-Table_1-Target_antigen
Genes (5): ERBB2 FGFR4 CD276 GPC3 EGFR
